Source: Rummagene, which extracts columns of genes from supplementary tables. Genes are given as human symbols even where the study used another organism, and not in the table's order.

Genes (10): HNF4A ESRRG SOX18 NR1H3 NR1H2 FOXO3 JUNB ZYX PTF1A ATF5
Column: oncotarget-06-41418-s006.xls-Sheet1-Unnamed_3
Caption: 21 TFs among upregulated and 53 TFs among down-regulated direct target genes (Figure 7B, **Tables S4**)

Genes (13): ESRRG ZYX HNF4G FOXL1 FOXP4 XBP1 ATF5 NR1H3 HNF4A SOX18 TSC22D1 FOXO3 PTF1A
Column: oncotarget-06-41418-s006.xls-Sheet1-Unnamed_4
Caption: 21 TFs among upregulated and 53 TFs among down-regulated direct target genes (Figure 7B, **Tables S4**)

Genes (41): DPF2 ZNF485 RORB ZNF404 MED12 KAT6A LIN28B ZNF721 RFX2 PHACTR2 KIN CEBPB MTA3 SP1 MYRF HRC TADA2B ONECUT3 CUX1 BPTF ZNF319 RERE NEFH ZSCAN21 GATAD2A KCMF1 TTLL4 NOBOX TFDP1 ZNF611 RAD54L2 ONECUT1 FOXP2 ZNF99 SSRP1 ZNF598 RARB HNF4A ARID1A RXRB MIER1
Column: oncotarget-06-41418-s007.xls-Sheet1-Unnamed_4
Caption: among upregulated and 53 TFs among down-regulated direct target genes (Figure 7B, Tables S4, **S5**)

Paper: PMC4747164
